Paper: PMC5833408
Gene lists read by software from the paper's tables and supplementary files (Rummagene). Names were converted to human gene symbols, whatever the organism studied; row order is not kept.

Column: 41419_2017_Article_87.nxml--Gene
Caption: Because ZEB**1**  Chemoresistance-related genes regulated by ZEB1ATMNLGN1CLASP1CD4RPS6KB1BIRC3PIM3KIF2CSLC3A2
Genes (9): CD4, BIRC3, RPS6KB1, PIM3, ATM, KIF2C, SLC3A2, CLASP1, NLGN1

Column: 41419_2017_87_MOESM1_ESM.docx-3-Gene_Name
Caption: or knocked down in MDA-MB-231 breast cancer cells using a lentiviral system (Supplementary Fig. **S1**)  Supplementary Material
Genes (18): ARHGEF10, GRHL3, C1orf159, DUSP3, PTPN12, GNB3, GPR162, MPP3, PRKAG2, SMYD3, P3H3, ABLIM2, CFAP97D1, USP5, STPG1, TBCK, CD4, XXYLT1

Column: 41419_2017_87_MOESM1_ESM.docx-4-Gene_Name
Caption: or knocked down in MDA-MB-231 breast cancer cells using a lentiviral system (Supplementary Fig. **S1**)  Supplementary Material
Genes (16): MIA2, TNKS, QTMAN, STK10, PTPRK, ENPP3, FBXL4, CDCA3, DBNDD1, ARL4D, PTPRQ, PDE4DIP, KCNJ4, MED23, FRYL, EXD3

Column: 41419_2017_87_MOESM1_ESM.docx-5-Gene_Name
Caption: or knocked down in MDA-MB-231 breast cancer cells using a lentiviral system (Supplementary Fig. **S1**)  Supplementary Material
Genes (18): TMEM106A, BIRC3, OR52K2, RNFT1, DRC4, PADI2, RPL31, PHF2, TRIP6, NBR1, SLC12A9, ATM, TBC1D8, ZBTB46, RPS6KB1, GLYATL1, NPAT, CCM2L

Column: 41419_2017_87_MOESM1_ESM.docx-6-Gene_Name
Caption: or knocked down in MDA-MB-231 breast cancer cells using a lentiviral system (Supplementary Fig. **S1**)  Supplementary Material
Genes (18): NALCN, ARHGEF18, FGF14, GRK1, NLGN1, KMT2C, ATP4B, CSTPP1, PTPRN2, CLIP1, NBPF14, KLF12, ZCCHC7, GMEB1, TAF12, PCDH7, THNSL1, ARHGEF10L

Column: 41419_2017_87_MOESM1_ESM.docx-7-Gene_Name
Caption: or knocked down in MDA-MB-231 breast cancer cells using a lentiviral system (Supplementary Fig. **S1**)  Supplementary Material
Genes (18): TMEM214, BLOC1S6, LPCAT1, KIF2C, ENKUR, MAP3K13, KANK2, ZNF414, AGBL5, ROCK1, TMEM41A, MROH1, MYO1F, TEX14, ARMH1, DTWD2, OST4, MTURN

Column: 41419_2017_87_MOESM1_ESM.docx-8-Gene_Name
Caption: or knocked down in MDA-MB-231 breast cancer cells using a lentiviral system (Supplementary Fig. **S1**)  Supplementary Material
Genes (6): GLIS1, FANK1, DHX32, RBMS3, GPR55, DOCK6
